Gene lists read by software from the paper's tables and supplementary files (Rummagene). Names were converted to human gene symbols, whatever the organism studied; row order is not kept.

Genes (194): JUN, IL1B, MAPK7, MMP10, MAPK8IP1, FGF23, RGL1, JUND, CRK, MAX, CDK1, STK3, ACTG1, SHOC2, ERBB3, MAP4K1, GFRA1, IL3RA, DUSP8, RAG2, MMP2, SOS2, PIK3R1, RASGRF2, MAPKAPK5, DUSP5, GADD45G, NTRK2, FOS, LAMTOR3, RRAS, NTF4, NRAS, PEA15, HBEGF, FRS3, RPS6KA3, PPP2CB, CDC14B, SEPTIN7, JAK2, PSMB1, ACTB, MAP3K3, MAPK1, FGF5, DNAJB1, ATF2, MAP3K20, FGF18, PSMA5, PSMD11, FYN, CDC25B, MECOM, PTPN11, IQGAP1, PRKG2, PSMA3, TGFB3, DUSP6, CDC42EP5, IL17RD, PEBP1, NF1, PSME2, PDGFRB, PSMC2, KALRN, PPM1B, IGF2BP1, VWF, RAG1, PSMB7, MAPK4, CCND3, RAC1, TGFBR1, PDGFB, MAPK6, STMN1, NRG3, PTPN7, PSMC5, TNRC6C, SRF, NCOA3, DUSP10, CAMK2B, CDC42, FLNA, PPP2R5E, SPTBN5, CACNG7, CDC42EP3, NFKB1, FOXO3, NR4A1, RPS6KA6, PSMC3, SEM1, PRKCQ, PSMB4, KIT, RRAS2, FGF12, YWHAB, KRAS, RASA1, RASA2, PRKCB, LRRC7, CSF2RB, JAK3, BRAF, FLNB, PSMB9, PSME3, LRRK2, DUSP1, EREG, PTPRR, PSMD14, DUSP16, KL, ANGPT1, UBB, PSMB10, CACNG4, FRS2, PSMB8, AGO4, CACNA2D3, MRAS, MAP4K3, PAK3, MAPK11, ABHD17B, PSMB2, MOV10, FGF2, MAP3K7, HSPB1, NLK, PLA2G5, PLA2G4A, CACNA1A, ABHD17A, PSMD1, AGO2, EGFR, PSMA1, BTC, PSMD6, PDGFRA, TAOK1, ACTN2, HGF, CDC14A, PPP3CB, PSMA4, MAP3K13, PSMB3, GRIN2D, RELB, TEK, DLG2, TRAF6, KITLG, ITGB3, PPP2CA, PLA2G4C, VCL, RAP1B, PRKACB, IL1A, IL6, FGFR1, PSME1, CASP3, CACNA1G, NTRK1, RET, RALGDS, FGF14, MAPK12, MAPK8, PSMC6, FGF16, MAP2K4, IL1R1, SPTAN1, DLG1, PSMC1
Column: 41467_2025_58044_MOESM3_ESM.xlsx-MAPK_signaling-Ensembl_ID; 41467_2025_58044_MOESM3_ESM.xlsx-MAPK_signaling-Gene_Symbol

Genes (191): YWHAB, ACTN3, TEK, SSH2, CTNNB1, FLT1, COL3A1, EGFR, FLT4, DIAPH3, NTRK1, MYL12A, RRAS2, PIKFYVE, PIK3R3, COL6A6, PPP2CA, IGF2, KITLG, PIP5K1A, COL6A1, CD14, FLNA, ACTA2, LAMC3, MYLK, ARPC1A, USP6NL, MSN, NRG3, PLA2G4A, PLCG2, GSK3B, EZR, PRKCA, FLNB, MYL9, ANGPT1, S1PR1, WAS, MYL7, MYL12B, STAT1, CFL2, EPS8, SRF, RET, RRAS, PRKCB, PPP1R12A, ENAH, ITGA1, FYN, PDGFB, CRK, IQGAP1, ROCK2, ARPC1B, FGF2, ACTR3, PTPN2, ITGB3, INSRR, MAPK8, TNN, PARVA, COL1A1, EIF2AK2, ITGA2, GNA13, TMSB4X, TNXB, PDGFC, CYFIP2, NGFR, PTEN, CTTN, VWF, JUN, JAK2, CDC42, TLN2, MYOCD, VASP, BTC, MAPK1, RAP1B, COL6A3, FGF14, MAP2K4, ITPR2, SPP1, MYLK2, ACTB, PDGFRB, ARHGEF4, HGF, ITGA7, ITPR1, CHRM1, ACTN2, VCL, ARPC3, NRAS, FGFR1, SSH1, F2R, IQGAP2, ERBB3, ARPC4, COL4A1, BDKRB1, IGF1, COL5A2, RAB4A, ACTA1, MRAS, GAB1, VAV3, RPS6KA3, RAC1, DIAPH2, LAMA4, FRS2, YWHAH, NTRK2, THBS2, FGF5, RASA1, ANGPT2, JUND, ACTG1, RHOA, COL4A2, DOCK1, COL5A3, FGF12, TAGLN, MAP4K1, ZYX, MYL2, EREG, SOS2, ACTR2, EFNA5, NTF4, COL4A6, BDKRB2, ACTN1, PRKCE, COL1A2, ARPC5, PPP1CC, HBEGF, CAV3, FGF18, FGF23, TIAM2, FGD1, SCIN, KIT, AFDN, PFN2, BRAF, PTPN11, CFL1, SLA, KRAS, ACTN4, MYH9, GNG12, TNC, FOS, ITGA8, ARHGEF12, STAT5A, KDR, COL5A1, ITGB1, PIK3R1, COL6A2, PDGFRA, LAMB1, ABI1, PDGFD, ITGA10, YES1, TIAM1, BIRC3, FGF16, PIK3CG
Column: 41467_2025_58044_MOESM3_ESM.xlsx-RTK-PI3K_signaling-Ensembl_ID; 41467_2025_58044_MOESM3_ESM.xlsx-RTK-PI3K_signaling-Gene_Symbol

Genes (162): GNAQ, PLCG2, MAPK14, PRKAR1A, RGS1, GNA13, IL6, AGTR1, RAC1, UCN2, PRKD1, GPER1, MYL4, ACKR3, NPY, GPBAR1, ADRB3, PTH2R, ACKR4, XCL1, FZD8, HTR2A, ADCY3, GUCY1A1, ANXA1, ADRA2A, CORIN, GPR183, AGT, HTR7, GPR132, CXCL1, CCL2, HCAR1, GNG4, CXCL10, GPR4, C3, P2RY14, CXCL2, ADRA2C, RAMP1, OPRK1, EDNRA, FZD1, ADCY5, PTGIR, ADORA2A, CCL3, MAPK8, PDE4D, ITPR1, BDKRB2, DRD1, CALCRL, TACR2, CMKLR1, ADCYAP1R1, C5AR1, FFAR3, PTGFR, ACTA1, CXCL12, ACTB, PRKCE, OXER1, FOS, IGFBP5, HTR2C, PLA2G4A, OXTR, TRH, ADGRE2, PENK, CXCL6, CXCL8, GNA14, GNAI1, OPN4, GRM1, ADRB1, APLNR, P2RY6, SMO, EDNRB, PDYN, LPAR4, CXCR4, MLNR, RRH, CGA, ACTA2, BDKRB1, AVPR1A, CCKBR, PTGER4, PLCB2, CNN1, IGFBP6, GPR17, CXCL11, GNG12, S1PR1, PIK3CG, JUN, CNN2, RGS10, ITPR2, FZD6, PRKAR2B, RGS17, NTS, GNB3, UTS2B, VIP, SCTR, GLP1R, RGS6, NPY2R, S1PR5, NFKB1, CXCR2, MYLK2, GPR39, IGFBP3, PROKR1, VIPR1, RXFP1, SSTR2, GNG2, YWHAB, LPAR6, CCL5, PREX1, DRD2, TAC1, CYSLTR1, PLPPR1, ADRA2B, CCL7, GPR65, MCHR1, PRKCB, NMU, PTHLH, GRM5, ACTG1, EDN3, ATF3, CAMK2B, CHRM1, RAMP2, GNB4, PKIG, KEL, ATF2, GNAI2, APLN, MYL2, F2R, CALD1, NOS3
Column: 41467_2025_58044_MOESM3_ESM.xlsx-GPCR_signaling-Ensembl_ID; 41467_2025_58044_MOESM3_ESM.xlsx-GPCR_signaling-Gene_Symbol

Genes (50): TAP1, PTPN11, KPNA1, IFIH1, MX2, IFIT3, IFI6, MAPK14, ACE2, TLR3, IFITM3, MAP3K7, GBP2, JAK2, FOS, IFI27, PIAS1, IFI35, RNASEL, UBB, MX1, HLA-C, SOCS1, IRF9, OAS2, OAS3, EIF2AK2, OAS1, HLA-B, TLR7, MAPK8, TRAF6, NFKB1, XAF1, PSMB8, IFITM1, IFNGR2, TRAF3, BST2, PTPN2, PTPN6, IRF8, ISG15, IFIT1, IRF7, RSAD2, IP6K2, IKBKE, JUN, STAT1
Column: 41467_2025_58044_MOESM3_ESM.xlsx-Interferon_signaling-Ensembl_ID; 41467_2025_58044_MOESM3_ESM.xlsx-Interferon_signaling-Gene_Symbol

Genes (89): IL1RAP, TNFRSF4, NFKB1, IFNLR1, PTGES, IL1A, PDGFC, IL33, IL15, CCL2, BMPR1B, TGFB3, PYCARD, PDGFRB, PDGFB, CCL7, MMP9, CD40, LGALS9, CXCL1, CXCL12, MMP1, HGF, TNFRSF14, LTBR, TNFRSF1B, EDA, LIF, IL1R1, EGFR, IL11, TNFRSF11B, LGALS3, AMH, KITLG, ACVRL1, IRF7, CXCR4, XCL1, BMPR1A, TSLP, CCL3L3, CXCL10, BMPR2, IL3RA, KDR, CCL5, PIK3CG, IL6, IL12A, IL17D, FLT4, BMP2, IL1B, TNFSF4, NGFR, CSF2RB, CXCL11, TNFSF10, TNFSF13, TNFRSF8, INHBB, CXCL6, CCL4L2, PTGER4, CCL3, IL18R1, CXCL8, TNFRSF19, TNFRSF12A, IL24, IL7R, CSF3R, KIT, TNFSF13B, BMP7, OSMR, LEPR, GHR, TGFBR1, PDGFRA, TNFRSF18, CXCR2, INHBA, CASP1, TNFRSF11A, CXCL2, IFNGR2, TNFRSF9
Column: 41467_2025_58044_MOESM3_ESM.xlsx-Cytokine_signaling-Ensembl_ID

Genes (89): CCL2, IL17D, BMP2, INHBB, LEPR, PIK3CG, MMP1, TGFBR1, TNFRSF12A, BMP7, OSMR, CD40, TNFRSF11B, IFNLR1, IFNGR2, TNFSF13B, CCL3, IL3RA, LGALS3, IL1A, TNFRSF19, CXCR2, IL11, EGFR, TNFRSF14, INHBA, IL1R1, TNFRSF18, TNFRSF11A, FLT4, TNFRSF1B, CXCL1, CXCR4, CXCL10, CASP1, GHR, IRF7, BMPR2, PDGFC, TNFSF13, TNFRSF9, IL6, CCL3L1, TSLP, ACVRL1, IL15, LGALS9, TNFSF4, PDGFB, PYCARD, TNFRSF4, CXCL11, MMP9, CSF3R, CCL7, IL1B, IL7R, TGFB3, IL33, EDA, CXCL8, PDGFRB, KDR, IL1RAP, PTGER4, LIF, TNFRSF8, IL12A, CCL4L2, AMH, CXCL2, IL24, NFKB1, KIT, CCL5, CXCL6, IL18R1, HGF, TNFSF10, LTBR, CXCL12, XCL1, BMPR1A, NGFR, PTGES, CSF2RB, PDGFRA, BMPR1B, KITLG
Column: 41467_2025_58044_MOESM3_ESM.xlsx-Cytokine_signaling-Gene_Symbol

Genes (73): EDARADD, PSMB4, PSMB8, EPAS1, ELOB, TRAF3, PSMB1, PSMD1, PSME2, TNFRSF1B, PSMD6, VHL, EP300, LTBR, TNFRSF12A, AXIN2, TNFRSF8, BTRC, RBX1, TNFSF4, EGLN3, TNFRSF11A, PSME3, TNFRSF18, BIRC3, EDAR, PSMA1, PSMA3, RELB, TNFRSF4, FBXW11, PSMB3, ELOC, PSMC3, TNKS2, PSMD11, PSMB9, HIF1A, RNF146, PSMD14, CUL2, PSMB10, EDA, HIGD1A, TNFSF13, EGLN2, AJUBA, UBE2D1, PSMC5, TNFSF18, UBA3, PSMC1, CD40, CITED2, UBE2D3, TNFRSF11B, PSMA4, TNFRSF9, PSMC6, SEM1, PSMC2, WTIP, PSME1, PSMA5, CREBBP, SMURF2, UBC, TNFSF13B, UBB, TNFRSF14, SKP1, PSMB7, PSMB2
Column: 41467_2025_58044_MOESM3_ESM.xlsx-TNFR2-_NFkB-Ensembl_ID; 41467_2025_58044_MOESM3_ESM.xlsx-TNFR2-_NFkB-Gene_Symbol

Genes (68): MYH11, MYL6, HIPK2, TNNT3, NPPC, GUCY1B1, ACTA1, VCL, KCNE1, NPR1, MYL12B, MYLK, CACNG7, TPM1, CALD1, FXYD6, MYL11, CAMK2B, SRI, LMOD1, MYBPC3, ALDH2, TNNC1, MYL2, SORBS1, SCN3B, CORIN, TNNT1, MYBPC2, TPM3, ACTN4, ACTN3, KCNK1, ACTA2, FGF14, CASQ1, FXYD1, MYL4, TNNI1, TCAP, KCND1, MYH8, MYL9, KCNK6, SCN4B, DES, GUCY1A1, TNNC2, ACTN2, ATP2B4, MYL3, WWTR1, SCN9A, KCNK12, ATP1A2, CAV3, ACTG1, TMOD3, TPM2, CACNA1G, ITPR2, MYL12A, TPM4, FGF12, TNNT2, ITPR1, MYL7, NPPA
Column: 41467_2025_58044_MOESM3_ESM.xlsx-Smooth_muscle_contraction-Ensembl_ID; 41467_2025_58044_MOESM3_ESM.xlsx-Smooth_muscle_contraction-Gene_Symbol

Genes (23): ADAMTS14, ADAMTS19, ADAMTS3, ADAMTS4, ADAMTSL5, THSD1, SPON1, ADAMTS2, ADAMTS6, ADAMTSL1, THSD7B, MUC3A, NOTCH3, ADAMTS8, ADAMTSL4, ADAMTS9, NOTCH4, ADAMTS20, ADAMTS1, SPON2, ADAMTS12, ADAMTSL3, THBS2
Column: 41467_2025_58044_MOESM3_ESM.xlsx-O-glycosylation-Ensembl_ID; 41467_2025_58044_MOESM3_ESM.xlsx-O-glycosylation-Gene_Symbol

Genes (12): GUCY1A1, NOS3, PDE10A, GUCY1B1, NOS2, KCNMB1, PDE11A, ITPR1, PRKG2, PDE1B, PRKG1, IRAG1
Column: 41467_2025_58044_MOESM3_ESM.xlsx-NO-cGMP-Ensembl_ID; 41467_2025_58044_MOESM3_ESM.xlsx-NO-cGMP-Gene_Symbol

Genes (170): TMEM177, ATP5PO, COX7A2, CHP1, ME2, CACNA1F, SMARCD3, COX11, COX15, UQCRFS1, PLCB4, SLC25A4, ATP5F1B, HTRA2, CLTC, SDHA, ATP2A3, PDK4, HAGH, LRP1, OGDH, GRIN2A, ATP6AP1, PDK2, HMOX2, SLC16A8, ATP2A2, PNKD, NDUFB9, POLR2J3, NDUFS4, CLTCL1, DCTN1, NDUFS2, PPARA, ATP4A, COX7C, ATP5MG, ATP6V0B, TAF4B, NDUFV3, SLC25A5, COX8A, SNCA, NDUFB10, SDHB, HM13, APP, ME1, NDUFS1, ADAM17, TACO1, UQCRH, PDK3, ATP6V1D, UQCRB, ACO2, ATP5ME, MAPK3, UQCR10, CDK5R1, COX18, CREB3L1, ATP5F1A, NDUFS7, FH, ATP5MC1, UCHL1, NDUFA2, PSEN1, D2HGDH, BID, CS, NDUFA7, NDUFV1, ETFB, VDAC1, GRIN2C, UCP1, IDH3A, LDHB, PINK1, ATP6V1C2, PDP1, SLC16A3, HAP1, COX10, UCP3, TRAP1, TP53, ECSIT, CREB3L4, COQ10A, FADD, IDH2, NDUFS3, TBL1X, ATP5F1D, ETFDH, APBB1, VDAC2, UQCRC1, DCTN2, NDUFAF6, ATP6V0A2, SLC25A6, NDUFA6, COX6A1, PDPR, COX7A2L, COX6A2, ATP6V0A1, NCOR2, UQCRQ, UQCRC2, COX5B, COX7B, GRIN1, ABCC1, COX19, COX4I1, ATP5F1C, PDHA1, PPARD, NDUFAB1, ATP6V0E2, COX6B1, PSEN2, CMC1, POLR2I, COX7A1, HMOX1, ALB, COX5A, ACAD9, RXRA, CASP9, BBC3, PET117, PPA1, ATP6V0D1, NLRP3, DLST, LPL, MPC1, POLR2A, TMEM186, MAPT, ATP5MC3, NDUFS8, NDUFA8, NDUFA10, TXNIP, DNAI1, AP2B1, NDUFB4, TGS1, PLCB3, SURF1, COX6C, CYC1, PSENEN, FOXRED1, LDHC, UCP2, GAPDH, CDK5, COA6, BSG, COXFA4
Column: 41467_2025_58044_MOESM4_ESM.xlsx-ETC-Ensembl_ID

Genes (183): DNAI1, COX7A1, UCP2, TMEM177, NDUFA2, COX8A, NLRP3, CMC1, UQCR10, ALB, ABCC1, ATP5MC1, DLST, PNKD, SLC25A5, PPARA, NDUFA7, ATP5F1D, CLTC, SLC25A6, UQCRC1, COX6A1, HAGH, APBB1, NDUFS8, FOXRED1, UQCRH, GRIN1, AP2B1, ATP5F1B, NDUFA8, HM13, D2HGDH, MT-ND3, POLR2J3, NDUFS3, ATP5MG, COX7C, ATP2A3, COX11, NDUFV3, LDHC, PSEN1, SDHB, CDK5, ATP6V0D1, UQCRFS1, ATP6V0E2, SLC16A8, MT-ATP6, BBC3, ATP6V1D, COX7A2, SMARCD3, NDUFB4, LRP1, COX19, COX6A2, ETFDH, UCHL1, PLCB3, COQ10A, MAPK3, HMOX1, ATP5MC3, FH, PLCB4, VDAC2, MT-ATP8, FADD, TAF4B, MT-CO3, NDUFAF6, POLR2I, MT-ND1, COX18, BID, UQCRQ, DCTN1, COX5A, ATP5F1C, MT-CYB, CASP9, MPC1, COX4I1, COX5B, ATP6V0A1, IDH2, PINK1, LPL, ACO2, COXFA4, COX7B, COX6B1, NCOR2, PDPR, PET117, CREB3L4, GRIN2A, PDK2, NDUFS7, MT-ND6, COX15, PDP1, HTRA2, UQCRB, ME1, MT-ND2, CREB3L1, ATP5PO, MAPT, ATP6AP1, TXNIP, GRIN2C, MT-ND4L, ATP6V0B, MT-ND4, CLTCL1, GAPDH, SLC16A3, UQCRC2, POLR2A, OGDH, ATP5F1A, COA6, UCP3, COX10, DCTN2, NDUFS4, NDUFA6, NDUFA10, ME2, CDK5R1, PDHA1, NDUFAB1, SNCA, SLC25A4, ATP2A2, IDH3A, ATP6V0A2, APP, TGS1, PDK3, ADAM17, TP53, NDUFS1, SDHA, ETFB, PSEN2, ACAD9, PDK4, COX7A2L, VDAC1, TACO1, PPA1, CHP1, ATP6V1C2, NDUFS2, PPARD, MT-ND5, TBL1X, NDUFB10, RXRA, MT-CO2, CYC1, LDHB, COX6C, CS, HAP1, ECSIT, BSG, UCP1, MT-CO1, TRAP1, HMOX2, NDUFB9, ATP5ME, ATP4A, TMEM186, PSENEN, SURF1, NDUFV1, CACNA1F
Column: 41467_2025_58044_MOESM4_ESM.xlsx-ETC-Gene_Symbol

Genes (113): UQCRC1, ASNS, LDHB, ACO1, UCP2, CBS, SLC16A8, PDPR, VARS1, NDUFA6, D2HGDH, NDUFB9, NDUFV1, IARS1, SDHA, PDHX, DLD, PDHA1, GOT2, COX18, VDAC1, SDHB, COX6A1, FH, CAD, COX19, ETFB, GCLM, NDUFS2, GPT2, NDUFS4, OGDHL, CTH, BSG, COX8A, ASS1, TRAP1, SLC16A3, COX11, GSS, NDUFV3, FAHD1, NDUFAF6, NDUFA10, ATP5MC1, UQCRB, PYCR1, TACO1, HAGH, PDK2, IDH1, NDUFA7, MPC1, CS, COX4I1, ATP5PO, ATP5F1D, IDH2, COX6B1, RXRA, PDP1, ACO2, ATP5F1B, ATP5F1C, ACAD9, ATP5ME, HADH, IDH3A, NDUFS7, NDUFS3, COX5A, SURF1, EPRS1, COX5B, WARS1, UCP1, ECSIT, NDUFS1, ME1, TPO, PDK3, MPST, PC, ETFDH, COX7B, PNMT, TMEM186, MDH1, COQ10A, CYC1, UCP3, P4HA2, OGDH, DLST, COXFA4, SUCLG1, GOT1, ARG2, COX7C, ME2, ATP5MC3, NDUFS8, EHHADH, FAH, ACAA1, NDUFB10, PCK2, LDHC, NDUFB4, TPH1, PPARD, PDK4, ATP5F1A
Column: 41467_2025_58044_MOESM4_ESM.xlsx-TCA_cycle-Ensembl_ID

Genes (125): COX5B, COX7B, MT-ND6, GCLM, ACAD9, SLC16A8, PC, PPARD, PCK2, CAD, SURF1, PDK3, MT-ND4, COX5A, MT-CO1, TMEM186, NDUFS4, NDUFA10, ARG2, PNMT, MT-ND5, ACAA1, ATP5ME, EPRS1, CYC1, RXRA, NDUFS1, ASNS, PDK4, COX8A, CBS, PDHA1, DLST, NDUFS8, TPO, ME1, MPC1, COXFA4, HADH, IDH1, NDUFB9, PDP1, COX6B1, NDUFA6, MT-ND2, IDH2, WARS1, FH, MPST, COX11, FAHD1, MT-ATP6, ACO1, TRAP1, ATP5F1A, NDUFS7, ATP5F1D, COX18, HAGH, ATP5MC3, MT-ND1, GOT2, LDHB, COX6A1, ASS1, CS, MDH1, MT-CO2, NDUFAF6, UQCRC1, IARS1, NDUFA7, ETFB, COX4I1, VDAC1, D2HGDH, ETFDH, ECSIT, LDHC, PDPR, TPH1, PDHX, GPT2, SUCLG1, MT-ATP8, MT-CO3, UQCRB, ATP5F1C, PYCR1, NDUFV1, P4HA2, COX19, SDHA, CTH, COQ10A, ATP5MC1, IDH3A, ME2, TACO1, COX7C, EHHADH, UCP2, NDUFB10, SLC16A3, GOT1, NDUFB4, GSS, OGDH, MT-ND3, UCP3, ATP5F1B, PDK2, MT-CYB, DLD, UCP1, OGDHL, NDUFS3, NDUFV3, SDHB, FAH, VARS1, NDUFS2, BSG, ATP5PO, ACO2
Column: 41467_2025_58044_MOESM4_ESM.xlsx-TCA_cycle-Gene_Symbol

Genes (40): ATP5F1D, TGS1, ESRRA, PRKAB1, ATP5MG, ATP5ME, TFB1M, SIRT3, SIRT5, TMEM11, MICOS13, NR1D1, SIRT4, ATP5F1C, CHCHD6, PRKAB2, ATP5F1A, SAMM50, IDH2, CHCHD3, IMMT, POLG2, PPARA, RXRA, ATP5PO, HSPA9, DNAJC11, TWNK, MTX1, POLRMT, ATP5MC1, ATP5MC3, ATP5F1B, PERM1, SMARCD3, APOO, ALAS1, TBL1X, MICOS10, TFB2M
Column: 41467_2025_58044_MOESM4_ESM.xlsx-Mitochondrial_Biogenesis-Ensembl_ID

Genes (42): CHCHD3, ATP5F1B, ATP5ME, ATP5MG, TBL1X, SIRT4, MTX1, HSPA9, DNAJC11, PRKAB2, ESRRA, APOO, ATP5F1A, ATP5F1C, ATP5PO, SIRT5, IDH2, ATP5F1D, MT-ATP8, IMMT, RXRA, MICOS10, PERM1, TFB1M, SAMM50, CHCHD6, TGS1, SIRT3, ALAS1, MT-ATP6, ATP5MC3, ATP5MC1, MICOS13, PRKAB1, TFB2M, SMARCD3, TWNK, PPARA, POLG2, NR1D1, POLRMT, TMEM11
Column: 41467_2025_58044_MOESM4_ESM.xlsx-Mitochondrial_Biogenesis-Gene_Symbol

Genes (10): ACSL1, CPT1A, HADH, LIPC, SLC25A20, ACSF2, ACADS, HADHB, ACADVL, CRAT
Column: 41467_2025_58044_MOESM4_ESM.xlsx-Fatty_acid_oxidation-Ensembl_ID; 41467_2025_58044_MOESM4_ESM.xlsx-Fatty_acid_oxidation-Gene_Symbol

Genes (51): MOCS1, SLC25A11, ENO1, PCK2, BPGM, ENO4, ENO3, LDHA, LDHB, GCDH, PC, GOT1, PGK1, PDHA1, G6PD, AMT, SLC2A4, CBS, SLC37A4, GAPDH, HK1, GCK, HADH, PFKP, ASS1, SLC25A15, SLC2A1, PYCR1, GPI, PHGDH, NAGS, MDH1, GOT2, ASL, GLS2, SHMT2, PSAT1, LDHC, SLC25A10, CTH, ALDOA, DHTKD1, MPC1, SFXN1, SLC25A5, ACO1, GPT, PFKM, ENO2, SLC2A3, ETHE1
Column: 41467_2025_58044_MOESM4_ESM.xlsx-Glucose_metabolism-Ensembl_ID; 41467_2025_58044_MOESM4_ESM.xlsx-Glucose_metabolism-Gene_Symbol

Genes (37): SLC52A3, PPCDC, NMNAT2, SLC52A2, SLC25A19, ACACB, NMNAT3, CTRB1, NMRK2, MMAB, TCN2, LDLRAP1, SLC46A1, NUDT8, SLC5A6, PDXK, LRP2, MMAA, PC, PNPO, SLC25A42, MMACHC, ENPP1, MOCS1, PANK4, CD320, NAXE, PPCS, SLC2A3, ABCC1, ACP5, MTR, MMUT, AOX1, SHMT2, COASY, SLC22A13
Column: 41467_2025_58044_MOESM4_ESM.xlsx-Vit_B12_metabolism-Ensembl_ID; 41467_2025_58044_MOESM4_ESM.xlsx-Vit_B12_metabolism-Gene_Symbol

Genes (46): SLC2A3, HSP90AA1, SLC2A10, SLC5A3, SLC39A7, NQO1, HMOX1, SLC39A13, GGT1, SLC5A1, SLC2A12, SLC2A6, RXRA, ABCC5, GSTM4, SLC5A10, SLC6A15, SLC6A17, SLC2A1, SLC45A3, SLC2A4, HSP90AB1, SLC6A9, CBR1, SLC6A8, SLC39A14, SLC39A3, SLC50A1, CES3, SLC2A11, GSTT2, ME1, ABCC3, SLC39A8, SLC6A6, SLC60A2, TGFA, SLC5A6, ABCC4, SLC7A11, GCLM, TGFB1, ABCC2, SRXN1, SLC6A19, SLC6A13
Column: 41467_2025_58044_MOESM4_ESM.xlsx-NRF2_pathway_hexose_TP-Ensembl_ID; 41467_2025_58044_MOESM4_ESM.xlsx-NRF2_pathway_hexose_TP-Gene_Symbol

Genes (15): PDIA3, MLEC, NGLY1, EDEM1, MAN1B1, MOGS, CANX, UGGT1, CALR, AMFR, SYVN1, DERL2, ENGASE, OS9, SEL1L
Column: 41467_2025_58044_MOESM4_ESM.xlsx-Calnexin-calreticulin_cycle-Ensembl_ID; 41467_2025_58044_MOESM4_ESM.xlsx-Calnexin-calreticulin_cycle-Gene_Symbol

Genes (28): IARS2, SEPSECS, IARS1, PPA1, TARS1, EARS2, EPRS1, LARS2, WARS1, CARS1, TARS2, NARS1, HARS2, AARS1, VARS1, AARS2, YARS1, QARS1, GARS1, NARS2, FARSA, PARS2, DARS1, AIMP2, LARS1, SARS1, MARS1, MARS2
Column: 41467_2025_58044_MOESM4_ESM.xlsx-tRNA_aminoacylation-Ensembl_ID; 41467_2025_58044_MOESM4_ESM.xlsx-tRNA_aminoacylation-Gene_Symbol

Genes (50): CXXC1, HSP90B1, CREB3L4, EXOSC1, PPP2R5B, YIF1A, HERPUD1, KDELR3, WIPI1, MYDGF, PDIA5, NFYA, PLA2G4B, GFPT1, HYOU1, DNAJB9, EXOSC7, LMNA, SRPRB, CUL7, EXOSC2, DDIT3, TPP1, TSPYL2, DNAJB11, GOSR2, WFS1, XBP1, PREB, TATDN2, IGFBP1, DNAJC3, CEBPG, EIF2S2, PDIA6, SYVN1, HSPA5, CALR, EXOSC5, EXOSC3, CEBPB, ACADVL, CREB3L1, EXOSC4, EDEM1, NFYC, DCTN1, SERP1, ATP6V0D1, ASNS
Column: 41467_2025_58044_MOESM4_ESM.xlsx-Unfolded_protein_response-Ensembl_ID; 41467_2025_58044_MOESM4_ESM.xlsx-Unfolded_protein_response-Gene_Symbol

Genes (24): STT3B, MAN1B1, ALG12, DOLK, ST6GAL1, GMPPB, MAN1C1, MAN2A2, ALG2, ALG1, ALG5, ALG3, NEU1, MOGS, MAGT1, GMPPA, RPN1, STT3A, DPAGT1, MPDU1, CTSA, ALG6, GPI, RFT1
Column: 41467_2025_58044_MOESM4_ESM.xlsx-N-glycan_biosynthesis-Ensembl_ID; 41467_2025_58044_MOESM4_ESM.xlsx-N-glycan_biosynthesis-Gene_Symbol

Genes (175): SH3BGR, NR4A1, SVIL, FHL2, CTNNA3, CFL2, PALLD, SCN1B, LRRTM4, AKAP12, TAF5L, NRAS, VCL, FBXL22, TBX20, TNNT2, SIPA1L2, RAB27A, MT-ND5, CCNB3, CCNA2, MYH7, MCL1, NPPB, ZEB1, CCND2, KCNS3, KCNE2, IRAG1, DLG2, SCN2B, CACNA1C, NOL4, KCNC3, SIN3A, GPR158, EGR1, CCND3, HOXB5, DIXDC1, CCNE1, CACNA2D4, SCUBE3, KLHL31, MEIS1, FOSL2, CFL1, KCNAB2, FOSB, NUAK1, IER2, ARHGEF17, MT-ND2, PDE4DIP, ZNF644, IRX4, XKR4, LMCD1, TBL1XR1, NEBL, TRIM33, MYOM1, MT-CYB, CITED2, CBLN3, MT-ND6, MT-ND3, TOP1, KCNJ4, MT-ND4L, CCNB2, KCNJ2, CCNA1, GPBP1L1, NKX2-5, CMYA5, FSTL1, CDK4, CACNA1D, SLC2A4RG, DSTN, COL12A1, SCN5A, CCNE2, MT-CO1, DUSP5, CHD2, IGF1, HEY2, EGR3, CACNG7, HAND1, COL23A1, CASQ2, FLNA, KCNIP3, GADD45G, TNNI3, RAD54B, KCNC4, PLN, AURKC, CACNA1I, CACNA1A, TRDN, KCNJ6, KCNQ1, SGCD, KIF23, SLC39A10, JUNB, SH3BGRL, PDLIM5, FOXP1, KIF4A, KCNN1, MYO18B, DUSP6, MITF, KCNIP2, KCND2, KLF6, MLIP, RSU1, GJA1, ARPC4, CDK2, MBNL1, NEXN, CACNB2, RBM20, RYR2, EML4, SCN3B, RBBP7, LDB3, THSD4, PPP2R3A, CAP1, MYBPC3, KCND3, UBE2C, SLC8A1, DCUN1D3, MT-ND4, CDC20, CTNND1, SIPA1L1, MED13, CACNA1H, CCNB1, TTN, KCNJ12, CDK6, PDLIM4, FGF12, NAV1, KIAA0513, EGR2, FOS, LPL, SRF, CACNA1G, KCNH2, MYL2, ANLN, TAGLN, SORBS2, KCNA7, KCNJ11, CDK1, TNNC1, CACNA2D3, NNAT, CCND1
Column: 41467_2025_58044_MOESM5_ESM.xlsx-PCA-genes_FDR1-Gene_Symbol

Genes (76): NR4A1, KLF6, SIPA1L2, FHL2, RSU1, TAF5L, FOXP1, DUSP6, DCUN1D3, DLG2, NUAK1, SH3BGRL, SRF, GPBP1L1, HOXB5, RAB27A, LMCD1, NNAT, CAP1, FBXL22, DUSP5, SLC2A4RG, LRRTM4, PDLIM4, MBNL1, TOP1, JUNB, CHD2, FLNA, EGR4, UBE2C, CTNND1, ARPC4, EML4, TAGLN, ARHGEF17, EGR3, MCL1, ZEB1, MYO18B, PPP2R3A, CFL2, CITED2, FOSL2, FOS, NRAS, GADD45G, IRAG1, DSTN, TNNC1, COL23A1, SH3BGR, MITF, FOSB, NOL4, ZNF644, MED13, VCL, TBL1XR1, RBBP7, IER2, DIXDC1, SVIL, XKR4, EGR2, SIN3A, AKAP12, KLHL31, GPR158, CFL1, SIPA1L1, EGR1, FSTL1, TRIM33, PDLIM5, IGF1
Column: 41467_2025_58044_MOESM9_ESM.xlsx-Figure_7-z-scores_of_SRF_target_genes

Genes (53): MT-ND4, KCNE2, CACNA2D4, CDC20, MT-ND3, KIAA0513, CACNB2, MT-CO1, COL12A1, FOS, SLC39A10, CCNB1, KCNJ6, KCNC3, KCNA7, FLNA, MT-ND6, KCNN1, FOSB, FOSL2, MT-ND4L, CCNA2, CCNE1, LRRTM4, MT-ND2, PLN, FSTL1, CDK4, CACNA1A, CASQ2, NNAT, DUSP6, MT-CYB, UBE2C, GPR158, KIF4A, SH3BGR, RSU1, CDK1, SCN3B, KCNQ1, SCN1B, CACNA1H, TNNT2, NPPB, CITED2, KCNH2, XKR4, CTNND1, KCNJ12, KCNC4, KCNS3, MT-ND5
Column: 41467_2025_58044_MOESM9_ESM.xlsx-Suppl_Figure_6-z-scores_of_DEGs_between_MM_NP_ES_and_HFV_sorted_in_different_clusters

Paper: PMC11928738
